Paper: PMC10003015
Gene lists read by software from the paper's tables and supplementary files (Rummagene). Names were converted to human gene symbols, whatever the organism studied; row order is not kept.

Column: ijms-24-04820.nxml--Name
Caption: changes, and a balance between histone-modifying enzymes is critical for maintaining normal cellular function (**Table 1**)  Histone-modifying enzymes in pancreatic cancerPRMT1PRMT5KMT1CKMT2AKMT2DKMT3AKMT3C/EKMT4KMT5AKMT5CKMT6KDM1AKDM2BKDM3AKDM4AKDM4BKDM5AKDM6Ap300/CBPHAT1HDAC 1HDAC 2HDAC5SIRT1SIRT6Ring1A, Ring1B, Bmi1USP22USP28
Genes (23): KMT2A, SIRT6, KMT2D, USP28, KDM4A, SIRT1, HAT1, PRMT1, KDM2B, KDM5A, HDAC5, DOT1L, KDM6A, KDM1A, USP22, EZH2, PRMT5, KDM3A, SETD2, KDM4B, EHMT2, KMT5C, KMT5A
